Paper: PMC7567276
Gene lists read by software from the paper's tables and supplementary files (Rummagene). Names were converted to human gene symbols, whatever the organism studied; row order is not kept.

Column: JFMPC-9-3565.nxml--Item
Caption: Item-total correlation of pain cognitive response of avoidance endurance questionnaire between each item and relevant subscale after deducting of item scores) in subjects with non-specific neck pain (n=123)C1C2C3C6C8C9C11C12C4C7C15C5C10C13C16
Genes (10): C6, C5, C4A, C7, SUPT20H, C3, C12orf57, PLAC8, C2, C9
